Paper: PMC4337102
Gene lists read by software from the paper's tables and supplementary files (Rummagene). Names were converted to human gene symbols, whatever the organism studied; row order is not kept.

Column: 13567_2015_153_MOESM3_ESM.xls-Add_file_3-ACTN4
Genes (886): MKNK2, CNOT6L, PITPNM2, HBS1L, ZNF207, BAZ1B, UBR5, CNOT6, GTPBP4, SUPT4H1, DHX15, PSMC3, LIMS1, SRSF11, RPN1, SMG7, GMFG, MOB3A, EIF4A1, SIRT2, TMBIM4, RBM38, IL7R, PUM1, RUVBL1, SMARCA4, CD68, PDLIM2, PFDN5, EXOC7, UQCRH, FNDC3A, CYFIP2, SFPQ, BCL10, CAPN1, PCBP2, SNRPD2, ACTG1, KMT2E, EDEM3, RLIM, DDX19A, HNRNPD, RPL3, ATP1A1, NRROS, NKIRAS2, STAT6, DVL1, TAF9, IL4R, ANKRD52, HIF1A, QDPR, MINPP1, SFMBT1, HOOK3, USP14, CD3G, YBX1, RPL14, PATL1, XPO1, NADK, SLC7A7, PRKCSH, PRDX5, FGD2, MKRN1, CCT8, TNRC6B, SLC35B2, UBE2M, PARP12, POLR2E, SENP6, CHMP5, CCND3, RASSF1, ARID4B, TUFM, PTPRC, SLC19A1, PPP2CA, BHLHE40, ITM2B, XPOT, CD44, TUBB, ZBTB1, TTLL4, CFAP36, KARS1, SATB1, EEF1D, IMP3, CD3D, SEC62, TRRAP, BCLAF1, EIF1, CD53, PTTG1IP, EEF1G, DNM2, PDE4B, DNMT1, EIF3L, DLST, AARS1, TMEM41A, KDM5C, PPP4R3B, SLA, COPA, KAT7, RRP12, ARPC5L, TPR, HDAC1, AHSA1, HNRNPF, ALDOA, LAS1L, WDR1, SF3B1, LRP10, CHD8, MYO9B, PRP4K, MTA2, STK26, DDX17, UBA52, PSMD2, RPS18, CFL2, FXYD5, TPM4, CTSZ, ETS1, UBASH3A, DYRK1A, PARP14, RINT1, SRSF7, SAMSN1, GAA, SPECC1L, PPP3CB, BLTP2, CCR7, QRICH1, S100A11, NBAS, GPBP1, SENP3, FGFR1OP2, CTSA, SAT1, TLN1, CCNY, ORMDL2, ATP5F1B, SUPT6H, DDX55, GMIP, HDAC3, AFF4, SRSF2, OTUD4, TAX1BP1, NME1, TAP1, PPP1R15A, RAD21, MYBL2, RPL11, RPL19, PRPF8, TMED10, DYNLL2, VAT1, ERGIC3, TEX2, ALKBH1, RPS15, THRAP3, TXNIP, CD3E, NOP53, THOC5, BAG6, API5, TRIM56, VAMP3, TXN, CTCF, NFE2L2, ATG13, SPTBN1, ERCC4, PYGO2, GABARAP, AP4M1, CNN2, UBC, KDM5A, ZFP36L2, HLA-DMB, PHF1, TP53INP1, NEK8, MRPL52, REEP5, PSMB2, TNFRSF25, RPL18, TLE5, HSP90B1, JTB, MCM3, ITGA4, ARCN1, LAP3, H1-2, INPP5D, NAA20, ADIPOR1, CXCL8, MCM3AP, POLA1, FGD3, EIF3D, SART3, IPO13, CLTC, ZNFX1, ARHGDIB, HDDC2, RPL13A, RPN2, KNTC1, EEF2, PJA2, MAST1, VCPKMT, PPP1CA, ERCC1, MIER2, PLCG1, CNIH4, NUB1, RPL7A, PPP3R1, APBB1IP, LSM10, SNRNP200, MGA, EIF2B4, FBXO8, BCAP31, DDX39B, EIF2S2, PTK2B, IK, ATP6V0D1, PKN1, SCAMP3, REEP4, ARL6IP5, OGT, GNAI2, SIT1, CCL4, OTULINL, ATG4C, RNF34, IDO1, NDUFB7, GRPEL1, EIF2AK3, RBM22, DDX47, NDUFS2, SYNJ1, PSMB10, CCND2, GNPDA1, MAP3K1, ZNF410, LCP1, CHORDC1, SCAF11, FLNA, DAXX, BRIX1, AZIN1, GNL3L, MACF1, TCP1, NAA40, CSDE1, SSR1, CTSC, SLC6A9, CDC42SE2, ABTB1, CDS2, TUBA4A, GNAI3, EIF3A, KCNAB3, PPP1R16B, RPS21, NSA2, SMG6, COX4I1, CUL1, CASP8, WBP1, DDIT3, PSAP, PSMB8, IPO5, EIF3H, CMTM3, LNPK, HNRNPL, RBM3, PTK2, WDR74, SUPT16H, ADNP, CPSF6, ACP5, IL10RA, SMARCC2, BRD7, BIRC6, IL2RG, STAT5A, UQCRC1, LAPTM5, DUSP1, RB1CC1, IAH1, WASF2, CCT6A, G3BP2, SSR4, FAM32A, RRM1, SELL, AGFG1, RANBP2, TAF10, ZNF593, ZC3H11A, SETDB1, MCM7, SARAF, UBA1, NIPBL, ATP6V0B, MTX1, RBBP4, BAZ2A, HYOU1, CFLAR, CDC42, PPDPF, CALR, STARD7, GTPBP10, HCLS1, CDC42SE1, RPL18A, PARP8, EIF3G, TCAF1, ACTN4, EXOC3, AP3D1, GATAD2B, PPP5C, CAT, CNOT9, ATP6V1E1, VMA12, TTC7A, CDKN1B, IL2RA, HUWE1, RNASEH1, PFDN1, JMJD1C, ITPR1, TCP11L2, DDX6, FMNL3, CYTIP, SMAGP, GNB2, TSPYL4, RTN3, RAB5C, DDX23, CCL22, MBD1, AZI2, RBM10, MAF, APP, AMFR, ADH5, MED29, URB1, NFKBIA, PSMC1, HPS1, ATP5F1A, CST3, CD48, RIN2, PPP1CB, NDUFA9, BCL2A1, SLC38A2, LAMTOR1, EIF5, ICOS, EIF5A, TCF25, GLG1, SUPT5H, RPS3, HSPA8, GIMAP5, CSNK2A1, ACTN1, ANKRD17, CAMK2G, RNF114, PHF12, WDR82, RPL8, RETREG2, SCYL2, LIMD2, LRRC14, ATP13A1, GNL2, IRF3, ADCY7, UBB, MS4A1, HSPA4, ATF4, GNE, CORO1A, FNBP1, SLC25A3, BRD2, SQLE, CLN5, SFSWAP, TMEM185B, DAP3, DUSP4, ATP2B4, SLC1A5, RABL3, INTS1, RNF181, SYPL1, UBR4, POLR2B, SNF8, IRF5, EFTUD2, MCL1, CD86, MSN, MYNN, CLK3, ST3GAL6, HSPA9, MAP2K5, MEPCE, ADNP2, RNF40, RNF19B, CD52, GRIPAP1, IRF4, TBC1D10B, CD8A, MMD, PLAC8, RHOA, NUMA1, CHD6, SLC3A2, DDX20, EIF4G2, PFKP, CYBA, MED20, SAMHD1, RTTN, SDS, DAZAP2, SEC61A2, CD74, POLE2, RIPK3, RPS24, SPP1, IL27RA, CTDSP1, MYSM1, ARPC2, HERPUD1, KPNA1, SEC14L1, LY6E, EIF4B, RCAN3, JAK1, POLDIP3, SRSF5, ZNF830, ETF1, TUBA1B, H1-3, SASH3, POU2AF1, ZW10, PDE12, RMND5B, NUP153, HIPK1, GPX4, MAN2B1, ZNF638, FLOT1, WDR55, UBD, STAT1, SORL1, STIM1, NR3C1, B2M, CCT7, TRIM21, BZW1, IVD, ELK1, PSEN1, KPNB1, PI4K2B, ID2, EHMT2, P4HB, POLH, LENG8, ASH1L, DHX9, COPB1, DYNC1H1, TMBIM6, GRAMD4, EZR, DOCK8, RPL13, CDKN2AIP, PLCL2, FYB1, RPS9, U2AF1, RPL28, GPR183, EZH1, CNOT7, RPL32, CCT3, DENND2D, TM9SF2, TPD52L2, KLF6, ATAD1, ITGB7, GPD2, TCF20, RPL37A, STX11, NDUFS1, YWHAB, SRSF1, SPTAN1, RNF170, MAVS, DOCK10, ARFGEF2, ULK1, TCEA1, SGSM3, NFKB1, PSMB3, TCF12, PSMA7, SEH1L, NEU1, HDGF, JUNB, GNAS, NIFK, ZBTB24, RPS10, RBM15B, RHOF, WIPF1, SON, CHD4, GIMAP7, MYH9, RCOR3, PSMB4, ITGB2, VCP, GLS, ATP6V1G1, PLAGL1, PXK, RAC2, WARS1, ATP5MC3, LRRC8D, CMTM6, DDX24, SF3B2, RLF, PPP1R37, RPLP0, H2BC21, RNF19A, UTP15, XRN2, STAT3, SNX1, MRPS11, CLASP2, SH3KBP1, SGPL1, PARP1, LYST, CFL1, PTGER4, SLC37A3, MYL6, PLAA, TMEM9B, PSME1, CREBBP, BACE2, OS9, CSNK1G2, STAT2, ATP5IF1, SLF2, EHD1, TRA2B, TRIP12, UBE2N, ASH2L, CCNL2, OGA, ARF4, SPOCK2, PRNP, GANAB, DDX39A, XRCC6, TMED9, CYTH2, PITPNB, FBXO38, TYK2, YY1, FLCN, RBM39, VAPA, ZNF609, PINK1, TAPBP, PKM, POLR3A, CD247, GTF2A2, TPP1, USP11, IFRD1, PAN2, DEK, HNRNPU, ACTB, WDFY4, PITHD1, SLC19A2, MYO1F, GRK2, SLC20A1, SMARCA5, PSMD6, TRIM5, BICD2, RBMX, EIF3M, CXCR4, TRPM7, ZZZ3, MAT2A, VIRMA, ITM2C, PTP4A2, USP4, TNPO2, CDC50A, EIF3E, TMSB10, UBAP2L, RSBN1, MON1B, NUDT3, CDC25B, MYCBP2, ZMYND8, KDELR1, F2R, PCK2, ARPC1B, PIAS1, RPS2, CSK, SMCHD1, MVP, FEM1B, ACTR1A, CHD2, SQSTM1, COPB2, ZC3H12A, PRPF19, FBH1, SYTL2, TKT, COG1, IFIT3, OAZ1, PSMC4, SF3B3, UHMK1, CNDP2, RABEP1, RBM14, YKT6, CLINT1, RAB7A, RAB8A, RPS6KA1, PLP2, TMEM161A, CHTF8, RAP2A, CTSB, SP1, CNP, SEPHS1, EPS15, PDRG1, TRAF7, MAPK14, HERC2, UNC93B1, FLNB, UBXN4, BTG1, USF1, CNOT1, PSMB9, PRDM1, DPP8, HP1BP3, RPL29, PRPF39, ITK, MIA3, PIM1, PHACTR4, NFIL3, ZFX, GLB1, CD79A, EP400, RPS8, TIMP1, PRDX3, COPG1, VIM, TTF2, NMT1, SEC24C, MED21, ZYX, SCPEP1, BCL2L1, RAB10, RPS7, LBR, P4HA2, TMEM168, WDR33, DHX8, RAF1, PPP2R1A, EDEM1, MINK1, ARL4C, CREB3, DCAF8, LCK, EIF3I, RPL23, NCKAP1L, PPP1R18, PARK7, EIF3J, RPS11, MED12, PDIA3, CCAR2, MAPRE2, TARS1, ATXN7L3, CYC1, CARD11, EAPP, PDHA1, RPL27, UBA2, POLR1A, IRF1, NFE2L1, BIN2, CERS2, ELOVL1, LCP2, CLDND1, GPN1, PRF1, PSMA5, TMBIM1, RPA1, UQCR10, CKAP5, SSB, CLIC1, DDX5, ZMYND11, MYO1C, FLAD1, MATR3, PPIB, RPS5, STAT4, UBN1, SLC43A3, STX5, CTSD, CLNS1A, IL10RB, RNPS1, UCP2, KDM6A

Column: 13567_2015_153_MOESM3_ESM.xls-Add_file_3-ACTN4_1
Genes (772): RETREG2, KDM5C, ACTR1A, LAP3, DDX47, UBR5, PSMB9, SATB1, PTK2B, PHACTR4, MCM3, RPL18A, RPS15, EXOC7, ETF1, CREBBP, RINT1, RPL31, CD247, CYTH2, ARFGEF2, RPA1, UBA2, CD74, TRIM21, HP1BP3, SLC37A3, EIF2S2, CORO1A, PRPF19, TRRAP, CNOT1, PKN1, CDS2, KDELR1, CCAR2, PFKP, PPP2CA, AARS1, ZMYND11, STK26, KDM6A, PSEN1, UBA52, PCBP2, EIF3J, SCAF11, NOP53, PRDM1, ENO1, CD3D, CNOT7, CCR7, RPS18, MAN2B1, PSMD6, RNF40, CTSB, CD3E, MKRN1, DNMT1, TLN1, SAMSN1, EFTUD2, PSMB3, UBC, PPP1CA, DDX6, MAST1, CCT7, PARP1, RNF114, ADCY7, SH3KBP1, SSB, SARAF, FBH1, SLC25A3, S100A11, KMT2E, GNPDA1, PRP4K, PDHA1, FBXO8, IFRD1, PRNP, FNDC3A, COX4I1, RHOA, LAS1L, ALDOA, BHLHE40, STAT5A, NUMA1, EIF5, ATP2B4, RBM14, PSMB8, MINK1, UBN1, PHF1, U2AF1, ZNF638, HIPK1, IRF3, GNL2, ARHGDIB, STAT3, FYB1, RPL3, EEF1G, AGFG1, GNAI3, RPL13, NFIL3, SNRNP200, NEU1, NAA20, RPL38, CLIC1, RBM10, SMARCA5, UBD, DDX5, CREB3, NUP153, UQCR10, RPL27, CARD11, RPL14, CLN5, UCP2, SON, GLS, CDKN2AIP, FLAD1, CHD4, THOC5, RPL11, LCK, CCNY, NFKB1, STX11, PUM1, KARS1, TMBIM6, RCOR3, MTA2, UBASH3A, TMED9, ATXN7L3, GATAD2B, GMFG, POLR1A, CUL1, USP11, POLA1, H1-2, EP400, OGA, IPO13, RPL7A, CHD8, COPB2, BCAP31, ERCC4, HSP90B1, ZNF410, RBMX, IK, PARK7, PDRG1, CD44, UNC93B1, PSMA7, CTCF, ELOVL1, VCP, CAMK2G, ETS1, TNFRSF25, ATP5F1A, MED12, MATR3, RNPS1, BAZ2A, MAP3K1, SPOCK2, ADNP, IRF4, ZBTB1, VIM, CTSD, PLAGL1, EIF3A, MON1B, H2BC21, SIT1, RPL8, PTP4A2, ARL4C, ITK, BLOC1S6, BAG6, TAX1BP1, RBM3, EIF3M, RPS5, DAXX, SLC1A5, WDR1, INPP5D, ARPC5L, TNRC6B, GNAI2, CERS2, BAZ1B, RPN2, TCP1, BICD2, MYCBP2, RNF19B, SLC38A2, ITGB2, ZNF830, RBM38, TIMP1, BZW1, ADIPOR1, CTSA, WARS1, BTG1, MSN, CHMP5, SCPEP1, ACTB, SEH1L, TAF9, NME1, CCT8, SSR4, CKAP5, UBR4, EIF3L, CFL1, EIF3E, JAK1, CSK, SNF8, IL2RA, APP, RNF34, RIPK3, SUPT4H1, GRK2, UBA1, SF3B1, KNTC1, CSDE1, HNRNPD, GPR183, SPTBN1, RPL37A, GNB2, SNRPD2, DUSP4, DUSP1, PSMB4, TUBB, RRM1, DLST, F2R, ATG4C, WIPF1, ALKBH1, RAF1, KAT7, MOB3A, CLTC, PINK1, AGO2, NUB1, API5, ARF4, RPSA, RPS7, UBB, NIFK, JUNB, RPS8, COPB1, IPO5, WBP1, ATP1A1, SORL1, CD48, BCL2A1, RPL28, SQLE, RLIM, EDEM1, SMARCA4, PDLIM2, CCND3, G3BP2, KDM5A, RPS12, ABTB1, NACA, ZZZ3, PPP1R16B, HDAC3, EIF3H, FLCN, PSMC4, RPN1, RPS2, TCF20, KPNA1, BRD2, LENG8, SYTL2, EEF2, HBS1L, POLH, NDUFS1, SLC7A7, CD53, RCAN3, HNRNPU, STX5, TRAF7, JTB, KCNAB3, YWHAB, ARCN1, PDE12, NDUFA9, AFF4, TCP11L2, LBR, LYST, BRD7, FLOT1, POLR2B, CCL22, LAPTM5, PRDX5, DAP3, RAD21, SUPT16H, UBE2M, CLNS1A, PRF1, PIAS1, PTPRC, TMSB10, MACF1, MYO1C, HDAC1, DDX39A, RPL4, CHD6, PPP2R1A, IFIT3, AZI2, CNN2, GMIP, CALR, PTGER4, EZR, DPP8, CYFIP2, H2AZ1, DHX15, HUWE1, BCL10, SGSM3, SENP3, ASH2L, DENND2D, SRSF7, NDUFB7, IL10RA, PSAP, CYTIP, SENP6, CXCR4, LCP2, PPP1R15A, OS9, USP4, TCEA1, STRIP1, LIMS1, SAMHD1, SMARCC2, TUBA1B, MCL1, UQCRH, CD79A, ATF4, RBM15B, SEPHS1, DAZAP2, DVL1, SUPT6H, MEPCE, HOOK3, GNE, GPX1, IRF5, RBM39, TMED10, SQSTM1, ANKRD17, SFPQ, FEM1B, PPP1CB, HLA-DMB, JMJD1C, HDGF, ZW10, CXCL8, EIF2AK3, TAP1, RNF181, CMTM3, TYK2, TLE5, NR3C1, CSNK1G2, IL10RB, TXN, GNL3L, EIF2B4, RAB10, PIM1, ATP6V1E1, TAPBP, MAVS, EIF3D, PSMA5, RPS21, CAPN1, GIMAP5, UQCRC1, RBM22, MRPS11, VCPKMT, TRIM56, EIF1, POLE2, H1-3, SRSF1, MRPL52, TEX2, CHTF8, CD3G, ITM2B, FLNB, OTUD4, RNASEH1, POLR3A, MYBL2, PPP4R3B, RIN2, SP1, NIPBL, MED20, RAB5C, CDC42, RPS9, DHX9, FAM32A, RPL23, ELK1, DDX23, HERPUD1, ACTN1, PSMB2, SCAMP3, FGD3, PITHD1, USF1, ID2, SFMBT1, PSMD2, XRCC6, PLAA, FGFR1OP2, NUDT3, DOCK8, PPP5C, CAT, DNM2, HNRNPF, ATP6V1G1, TCF12, CD8A, PSME1, CD68, FBXO38, MAPK14, ARPC1B, EIF4G2, SLA, EEF1D, TRIP12, RPL29, GRIPAP1, CFL2, RAB7A, PRPF8, TMBIM4, DDIT3, VAT1, PARP14, ATP5F1B, IRF1, CYC1, PXK, SNX1, RPS11, BRIX1, UBE2N, AP4M1, RPL13A, TAF10, UBXN4, CTDSP1, SPTAN1, LRRC14, RASSF1, RNF19A, CCT6A, CDC25B, RUVBL1, USP14, AZIN1, STIM1, GRPEL1, WDR82, ULK1, PRKCSH, BCLAF1, OGT, XRN2, KPNB1, PLCG1, CCND2, TPD52L2, OAZ1, RPLP0, GPN1, TUBA4A, ADH5, CHORDC1, EIF5A, TPR, PPIB, EIF3G, PHF12, PFDN1, ATP5IF1, SF3B2, IL7R, HERC2, SLC6A9, EZH1, DDX17, ACTN4, ATG13, COPA, MYO9B, MED29, DDX39B, DEK, MBD1, ACTG1, MCM3AP, CDKN1B, STAT4, MVP, HSPA5, AMFR, HSPA9, SELL, SYNJ1, HNRNPL, PSMB10, CNOT6L, CNDP2, NEK8, MYH9, LRRC8D, LCP1, MAP2K5, HSPA8, SART3, TNPO2, CTSC, EIF4B, FLNA, SRSF11, TUFM, STAT2, PSMC3, EHMT2, HCLS1, RPS17, DYNC1H1, QRICH1, STAT1, KLF6, TCF25, MAPRE2, RPL19, P4HB, DYNLL2, PDIA3, GAA, INTS1, NDUFS2, GNAS, GPX4, CFLAR, LSM10, HIF1A, HSP90AB1, RPL32, TKT, SSR1, POLDIP3, ATP6V0B, SASH3, WASF2, TXNIP, SPP1, BCL2L1, RPS3, YBX1, MYSM1, SRSF5, RANBP2, SIRT2, IL2RG, IL27RA, VAMP3, RB1CC1, DYRK1A, NFE2L2, PTTG1IP, NMT1, AHSA1, ASH1L, MED21, ARID4B, CSNK2A1, AP3D1, UBAP2L, TTF2, NKIRAS2, CNOT6, TRPM7, SMG6, STAT6, DDX20, RPS6KA1, PDE4B, SETDB1, PPP3R1, EIF3I, PCK2, CLINT1, SEC24C, RAC2, NFKBIA, RPS24, ZYX, CCT3, ITPR1, NFE2L1, CLK3, DDX55, DHX8, GABARAP, PATL1, RPL18, ST3GAL6, PYGO2, EHD1, MAF, RAP2A, LAMTOR1, SLC3A2, SRSF2, TRA2B, EIF4A1, SF3B3, ITGA4, CD86, CMTM6, MS4A1, BIRC6, DDX19A, TP53INP1, TPM4, GRAMD4, RPS10, VAPA, SAT1, GTF2A2, MAT2A, PSMC1, ITGB7, ZNF207, CYBA, WDR33, XPO1, RAB8A, TARS1, CCL4, HSPA4, GANAB, YY1, ARPC2, SMG7, GLG1, PRDX3, RBBP4, HYOU1, COG1, ARL6IP5, ACP5, SUPT5H, RRP12, RABEP1, DDX24, PJA2, PFDN5, ZBTB24, NOP56, IMP3, IDO1, CCNL2, POU2AF1, PTK2, CASP8, DCAF8, POLR2E, TRIM5, PAN2, EXOC3, MCM7, CPSF6, FMNL3, ERCC1, MKNK2, PLP2, NADK, EPS15, XPOT, PPP3CB, IL4R, PI4K2B, UBE2V1, RABL3, ZMYND8, ICOS, FNBP1, B2M

Column: 13567_2015_Article_153.nxml--Unnamed_0
Caption: RT-PCR. These included transcription factor YY1, interferon induced anti-viral protein IFIT3, cell surface glycoprotein CD**4**  Validation of RNA sequencing data and fold change comparisonIFIT3RB1CC1CD44CXCR4VIMYY1
Genes (6): CXCR4, IFIT3, CD44, VIM, RB1CC1, YY1

Column: 13567_2015_153_MOESM8_ESM.xls-degree_-_105gene-Genes; 13567_2015_153_MOESM8_ESM.xls-degree_-_105gene-Genes_1
Genes (105): ALDOA, ATF4, POLR1A, APP, DEK, POLR3A, RPL4, ID2, RBM10, PSME1, SMARCC2, HERPUD1, MAT2A, PLCG1, EHD1, CHD8, USP4, PSEN1, PPP1CA, BAZ1B, HERC2, TARS1, EP400, THOC5, TRRAP, GNAI2, LCP1, EIF3J, ATP5F1A, WDR82, RPS10, PSMC1, CAPN1, COPA, VCP, SARAF, LCP2, NUB1, SPP1, STAT6, CXCR4, RPS18, CAT, EEF1D, NR3C1, POLA1, ARPC2, VIM, HSPA9, TRA2B, RRP12, ACTN4, HYOU1, HSPA4, HIF1A, RPS8, GLB1, SRSF1, RASSF1, ATP6V1G1, PSMC4, RAC2, COPB2, PRP4K, LBR, MCL1, DCAF8, NDUFS2, UBA2, TPD52L2, WDR1, RPL18A, EIF3D, BAG6, NIFK, CD44, SF3B3, TXN, CSNK2A1, PPP2R1A, USF1, VAT1, RNPS1, RB1CC1, STX11, SQSTM1, MVP, GNAI3, HSP90AB1, CARD11, PPP5C, IRF3, STAT2, BIRC6, YY1, MYBL2, BTG1, IFIT3, SMARCA5, CLINT1, HUWE1, CD3D, TMED9, TLN1, H2BC21

Column: 13567_2015_153_MOESM1_ESM.xls-Sheet1-Gene
Genes (943): CNOT1, CD44, TNFRSF25, ICOS, LAS1L, PPP1R37, CD48, GTPBP4, PXK, COPA, GIMAP5, ZNF609, EFTUD2, CHMP5, IRF4, VAPA, UBB, RPS8, HSP90AB1, RPS12, PRPF19, MRPL52, RPS21, BRIX1, PRP4K, CD8A, ASH1L, ZFX, PSMA7, DHX15, LCK, MYCBP2, RNASEH1, CSNK1G2, IRF1, RPL18, ZNF638, MAVS, LIMS1, PDE4B, LCP1, PHACTR4, F2R, SENP3, APOBEC3B, MATR3, CAPN1, CYTIP, CNOT7, CD3G, SLC7A7, UBD, FBXO38, CYTH2, TCF20, HUWE1, CYFIP2, JTB, ZC3H12A, AZIN1, SQLE, FLOT1, DOCK10, TMEM41A, ZFP36L2, ST3GAL6, CLTC, KDM6A, CLNS1A, TMEM161A, EIF3H, RAB8A, UBA52, MOB3A, RPL28, SENP6, CCNY, SSR4, MED21, LAP3, TMBIM1, EP400, SENP7, CNP, UQCRC1, TAPBP, FLNB, MACF1, SDF2, MAP3K1, LAMTOR1, DDX19A, EZH1, KAT7, RPS6KA1, MYH9, RIPK3, ATP6V0D1, BCL2A1, TMED10, TRA2B, MS4A1, GTPBP10, CCAR2, SYNJ1, AZI2, MYO9B, OTULINL, CD74, STAT3, RABL3, URB1, PPDPF, TMSB10, DDIT3, BAZ1B, S100A11, FNBP1, ACTG1, NAA40, ZBTB24, NACA, CDC25B, RPL27, TRMT13, DDX39B, UBAP2L, RPS2, PHF1, PPP1CA, FBXO8, PPP1R18, PPP5C, MINK1, CAMK2G, PSMB8, SPECC1L, DOK3, CCT7, SASH3, RRP12, SLC25A29, GRIPAP1, RBMX, IPO13, SMG7, CFLAR, GABARAP, RPL7A, SMARCA4, TTC7A, IL2RA, MRPS11, GNAI3, PFDN5, SEH1L, UQCRH, EIF3M, KLF6, RPL14, MTA2, RAP2A, FYB1, WDR1, GIMAP7, RNF40, CLASP2, CD79A, SYPL1, WARS1, H1-3, P4HA2, CREBBP, ANKRD52, PSMD6, AGFG1, ANKRD17, CTSS, COPG1, RNF181, TMBIM4, CST3, SON, SRSF2, TRRAP, RBM10, UBE2V1, CD52, ZW10, CTSB, PI4K2B, PSMC1, TSPYL4, RPS10, EHMT2, NFKBIA, RAB5C, RPL18A, ARL4C, CD3D, SLC3A2, RCOR3, DDX23, MED29, RANBP2, TCF12, RRM1, CPSF6, IAH1, CHD4, LAPTM5, IPO5, PPP1CB, TCP11L2, HCLS1, SMG6, NUB1, IL10RB, RNPS1, GPR183, RBM22, APBB1IP, NME1, NOP53, PLAA, SURF4, KCNAB3, STAT5A, MYNN, ASH2L, IL7R, SLC19A2, RPL23, SH3KBP1, TRIP12, XRCC6, CNDP2, CSKMT, DVL1, TIPE2, PCBP2, RPS15, POLR2E, ATP13A1, NEK8, UBA1, ABTB1, SARAF, ATP6V1G1, MKRN1, CCL22, TP53INP1, FGD3, STAT1, CXCL8, SSB, HOOK3, FLNA, CLN5, DHX8, LBR, GPN1, RBBP4, IK, QRICH1, PDHA1, VIRMA, TAX1BP1, CDC42SE2, BIRC6, CTSZ, NIFK, HDDC2, CSK, BLTP2, CYBA, CCNL2, PIM1, TTLL4, RNF19A, CD247, ZC3H11A, SPTBN1, SELL, PFDN1, FGD2, ATF4, UBC, MFNG, ALDOA, MYSM1, DDX20, CLIC1, SLC20A1, MGA, CNOT6L, RPL38, NR3C1, POU2AF1, GATAD2B, SLC38A2, SLF2, SAT1, CNOT6, TLE5, HP1BP3, ORMDL2, RPL8, NCKAP1L, TYK2, USP11, SEPHS1, RLIM, ITPR1, SRSF5, CTCF, YWHAB, RASAL3, TMEM208, PHF12, EIF2S2, MMD, TRAF7, ADNP2, VCP, TRPM7, PDRG1, TAP1, LNPK, DNMT1, BLOC1S6, ARFGEF2, TRIM5, GPBP1, ITGB7, RUVBL1, ITM2C, GLS, XRN2, ARPC1B, SMARCC2, EZR, UBR5, BACE2, ATG4C, PARP8, SF3B3, POLDIP3, AP4M1, DENND2D, TBC1D10B, BCL2L1, RPA1, ETS1, ATXN7L3, SDS, RPL4, JMJD1C, ATP2B4, MAF, NAA20, AP3D1, TM9SF2, UTP15, LRP10, ZYX, RPLP0, DLST, TCF25, TNRC6B, CARD11, EIF3L, NFIL3, GNE, POLA1, RTN3, CDS2, NFKB1, BRD2, NMT1, VTI1B, ELK1, HYOU1, TARS1, UBASH3A, ATAD1, H1-2, PSMD2, SF3B2, VAT1, MCM7, SLC43A3, LCP2, POLR3A, TPR, LRRC8D, PTPRC, ID2, CREBL2, CD53, RPS17, PINK1, EDEM3, NUMA1, PRF1, GRAMD4, BCL10, ELOVL1, WASF2, IVD, ATP5F1A, RMND5B, SAMHD1, EIF5A, ARPC5L, TPM4, BICD2, EAPP, NFKBID, CNIH4, KDM5C, CERS2, DDX55, SFMBT1, CHORDC1, CORO1A, HSPA5, PSAP, SFSWAP, WDR74, PKN1, CHD6, NEU1, HPS1, PRKCSH, ACTB, DHX9, TIMP1, PPP3R1, RPL11, ATP6V0E1, GANAB, DYNLL2, KNTC1, NFATC3, ELAC1, CTSA, TCEA1, ZBTB1, COPB2, EIF5, RBM39, IL2RG, HNRNPD, MON1B, PDE12, CSDE1, CAT, TAPBPL, TLN1, CUL1, RNF114, SRSF11, COPB1, GAA, CD86, TRIM21, ACTN1, CFAP36, RBM14, LENG8, PSME1, DAP3, RPS18, KDELR1, BCLAF1, RBM15B, RNF19B, GPD2, DAXX, OGT, JAK1, RB1CC1, CCND3, SLC19A1, ARPC2, ERCC4, ERGIC3, LRRC14, KDM5A, CFL2, FAM107B, ERCC1, RASSF1, XPOT, SUPT6H, PRNP, PRDX5, MBD1, MAST1, HIF1A, TXN, ULK1, ITK, DOCK8, EIF4A1, IFRD1, YKT6, PIAS1, HNRNPF, DAZAP2, USP14, ATP1A1, MAN2B1, HSPA9, RETREG2, PJA2, UCP2, ALKBH1, P4HB, GNB2, POLR2B, FBH1, SGPL1, IRF3, STAT4, SETDB1, SIT1, SATB1, GTF2A2, TCAF1, SNRNP200, DDX24, INPP5D, SSR1, GNAS, RHOA, RPN2, NBAS, G3BP2, CCL4, AMFR, TMEM185B, CNN2, RAB10, MINPP1, ZNFX1, IL10RA, HDGF, MCM3AP, PARP14, MCL1, H2AZ1, TNPO2, HIPK1, RPN1, MYO1C, NUP153, EHD1, NKIRAS2, TRIM56, CRLF3, MEPCE, RNF34, B2M, PLCG1, CCT6A, EIF1, MSN, BRD7, LIMD2, RPSA, RPS5, CD164, FNDC3A, ZMYND8, EIF3I, ZNF593, DEK, COG1, RPL37A, PAN2, GMFG, DUSP4, PRDX3, REEP4, PFKP, HNRNPU, CD68, FEM1B, IL4R, ACTR1A, ADIPOR1, RPL3, PSMB9, CD3E, DYRK1A, CTSC, MCM3, MYO1F, SP1, OGA, THRAP3, COX4I1, TAF10, AGO2, RPL32, BIN2, SPOCK2, LYST, SLC37A3, TUBA4A, PARK7, GPX4, SGSM3, CALR, MED12, ADNP, MYL6, QDPR, RPS11, SF3B1, SNF8, PPP2R1A, PTP4A2, NDUFB7, PSMB3, ARHGDIB, EIF3J, ARHGAP30, STAT2, SERF2, ZMYND11, PPP4R3B, IMP3, TMEM168, CHTF8, HLA-DMB, PSMB4, PDIA3, MIER2, API5, POLE2, IFIT3, RTTN, RPL31, FMNL3, GOLGA5, NDUFS2, PLEKHM2, CTDSP1, WDFY1, FLCN, UBE2M, KRCC1, NIPBL, CCT8, RNF170, ETF1, ARL6IP5, NOP56, TUFM, DDX47, AHSA1, PLAC8, CCR7, UBE2N, SAMSN1, CMTM6, MVP, CMTM3, TUBB, HSPA4, EEF1D, BAG6, ZZZ3, CHD8, BHLHE40, SMAGP, POLH, EXOC3, WIPF1, FGFR1OP2, PSMA5, SLA, ATP6V0B, WBP1, SPTAN1, UQCR10, TCP1, AFF4, OTUD4, EIF2AK3, PTK2B, HERPUD1, IL27RA, DUSP1, ZNF207, RBM38, NRROS, MAP2K5, ARF4, SQSTM1, EIF3E, CFL1, PITPNM2, ST3GAL2, MAPK14, BZW1, NADK, GLB1, TXNIP, TAF9, NFE2L1, STRIP1, WDR33, EDEM1, GMIP, USF1, SLC6A9, ZNF410, PDLIM2, SRSF7, CLDND1, PSMB2, ATG13, DNAJC14, STX5, YBX1, YY1, EMC3, APP, STK26, HDAC3, VMA12, PPP1R16B, PSMC3, SEC24C, GPX1, EEF2, POLR1A, PKM, CDKN2AIP, SLC25A3, RBM3, PTGER4, RPL29, PTTG1IP, TEX2, UBR4, PLP2, ACP5, CKAP5, VCPKMT, NFE2L2, SLC25A37, EIF2B4, RIN2, PUM1, TPP1, MKNK2, UBN1, VAMP3, EIF3A, ATP6V1E1, TMBIM6, GLG1, TMEM9B, PCK2, SMARCA5, ENO1, HSP90B1, XPO1, TKT, HNRNPL, RCAN3, STARD7, PARP12, COX14, RAB7A, TUBA1B, ITGA4, PRPF8, GNL3L, IDO1, KMT2E, KPNA1, HBS1L, SRSF1, IRF5, BLTP3B, FAM32A, BCAP31, PSMB10, RPL13A, CCND2, SERPINC1, PATL1, SEC14L1, DNM2, DPP8, GRPEL1, RPL13, ITGB2, CDC42SE1, LSM10, PPP1R15A, SCPEP1, PTK2, VIM, INTS1, HERC2, MAT2A, ARID4B, TTF2, JAML, RPS7, SEC61A2, WDR83OS, RLF, OS9, U2AF1, STX11, SCYL2, CLK3, PAXBP1, DYNC1H1, RHOF, USP4, NSA2, KARS1, PLAGL1, FLAD1, SUPT4H1, SIRT2, RABEP1, LY6E, TMED9, RAD21, STAT6, RAC2, THOC5, UHMK1, SLC1A5, ADCY7, CDC42, ATP5IF1, GNL2, CDC50A, EIF4B, MYBL2, UBA2, PITHD1, SNRPD2, MED20, SCAMP3, EEF1G, CNOT9, RPL19, SLC66A3, KPNB1, RSBN1, SCAF11, RAF1, RPS3, SNX1, EPS15, CASP8, OAZ1, UNC93B1, DDX39A, ATP5MC3, RPS24, SUPT5H, MIA3, H2BC21, ADH5, FXYD5, SMCHD1, PSEN1, CSNK2A1, WDR55, WDFY4, ITM2B, REEP5, RINT1, SART3, TPD52L2, SYTL2, GNPDA1, SLC35B2, GNAI2, CREB3, PPP2CA, PPIB, MTX1, BAZ2A, EIF3D, HDAC1, SPP1, DCAF8, SORL1, CTSD, EIF4G2, PPP3CB, DDX17, CCT3, HSPA8, PRPF39, SFPQ, SUPT16H, PRDM1, CYC1, PITPNB, GRK2, MAPRE2, NDUFS1, UBXN4, PYGO2, NUDT3, ARCN1, ACTN4, SEC62, STIM1, JUNB, BTG1, CDKN1B, CXCR4, PARP1, ZNF830, ATP5F1B, AARS1, PSMC4, RPS9, CHD2, WDR82, EXOC7, PLCL2, CLINT1, DDX5, NDUFA9, DDX6, EIF3G

Column: 13567_2015_153_MOESM2_ESM.xls-Add_file_2-ACTN4
Genes (931): PLP2, PDLIM2, H1-2, PHACTR4, CCR7, PRPF39, MOB3A, VIM, WDR74, ASH1L, SDS, RASAL3, RRM1, TLE5, INTS1, NACA2, PSMD2, CHTF8, SUPT4H1, RNF40, RPS9, DYRK1A, XRN2, KLF6, LNPK, POLA1, GNAI3, EFTUD2, PTP4A2, TNPO2, ARL6IP5, RBM39, ADIPOR1, NIPBL, CMTM3, AARS1, EXOC7, RPL27, WDR33, PTK2B, RPL8, DYNC1H1, CCL4, ST3GAL2, DDX39A, SRSF5, MCM3, PRDX3, ACP5, STAT4, IL2RA, IFNAR2, EIF4A1, PRP4K, TAX1BP1, OTULINL, CST1, RBM22, WDR55, IRF3, HPS1, CTSZ, NCKAP1L, MYSM1, SYTL2, MACF1, AMFR, RBMXL2, TCAF1, MAST1, SMCHD1, RPL13, PPP1R16B, SPECC1L, RBM14, CXCL8, PPP3CB, ADCY7, DVL1, CTSA, WDFY4, GRPEL1, ZBTB1, CD86, ATF4, FEM1B, OAZ1, AGFG1, MED12, NFE2L1, LCP2, PARK7, ETS1, RBM38, MYNN, PIAS1, TRIM5, ZZZ3, CTSD, EP400, CTSC, BIRC6, ACTA1, SMAGP, ERCC1, NDUFS1, SLC43A3, RNF19A, HSP90B1, UTP15, PCBP2, POLH, MSN, PSME1, HLA-DQB1, TMEM168, DDX47, OGA, TTLL4, FAM32A, ATG13, CD68, SAMHD1, PPP5C, GRAMD4, U2AF1, BLTP3B, COPB2, TKT, RPS21, COX4I1, DOCK8, WDR82, PFDN5, KARS1, SPTBN1, POLDIP3, HIF1A, PLAGL1, GNAI2, PLCG1, SNX1, FLAD1, CD52, RNF170, SATB1, EAPP, YBX1, ACTB, HSPA8, BAG6, ELK1, RSBN1, ATXN7L3, RMND5B, ALKBH1, FLNB, LIMD2, RBM10, RRP12, PPP4R3B, LAPTM5, DNMT1, UBA1, DEK, PRDX5, POLR3A, HLA-DMB, PDE4B, RPS15, CNOT1, DNM2, HCLS1, RAF1, RPS5, SART3, FBXO8, TMEM161A, PIM1, RPL37A, HLA-A, CST4, FMNL3, MRPL52, BRIX1, SLC20A1, QRICH1, SLC37A3, EIF2B4, DOK3, AZIN1, HDAC3, SRSF7, ARHGDIB, VIRMA, GLB1, TXN, PHF12, PARP1, PLAA, RCAN3, IPO5, RPL7A, PKM, SORL1, DAP3, JAK1, CLDND1, RBM15B, GPX4, RIPK3, PLD1, TPP1, ACTG2, RPL28, WARS1, UBR5, RNF19B, AP3D1, UBD, GIMAP5, UBC, STAT6, ATP5F1B, RBM3, HNRNPD, MYL6, CASP8, NIFK, CARD11, DDX39B, TNRC6B, GTPBP4, MED21, RPS6KA1, EZH1, BHLHE40, RLF, ATAD1, IL27RA, ETF1, CST3, PPP1R15A, PTPRC, SRSF1, RPL18A, DAXX, PARP14, PPIB, PUM1, VAPA, POLE2, RPL23, RETREG2, TMBIM6, MCM7, PDRG1, CST2, ATP1A1, SENP7, CYTIP, OS9, ITM2C, EZR, COPA, NME1, ARF4, UQCR10, EIF2AK3, HIPK1, MAT2A, EIF1, POLR2E, GLG1, ARID4B, PPP1CB, RPS3, PTTG1IP, RASSF1, PSMC4, OGT, MAPRE2, IRF5, ACTC1, RPS11, USP11, SRSF2, MAN2B1, STAT5A, GIMAP7, TMEM41A, ATP6V1G1, MEPCE, SEC61A2, MATR3, ULK1, CYFIP2, PYGO2, IL7R, GPD2, DDX19A, NFKB1, ITGB7, HDGF, RNF181, PARP12, KDM5C, CUL1, PITHD1, NAA20, EDEM1, UBXN4, PSMA5, RPL32, EPS15, XPO1, YY1, KNTC1, DHX15, TTC7A, PRNP, CD3D, CSK, EIF4B, API5, PARP8, S100A11, POU2AF1, CNOT7, OAS1, LYST, RNPS1, ACTG1, CERS2, PPP1CA, CCND3, CLINT1, EIF2S2, SLF2, H2BC21, STX11, MCL1, TMBIM1, TPR, IL10RA, CCAR2, MMD, NBAS, RPL13A, TUBB, USF1, ARFGEF2, UBA52, CAT, ERCC4, GNL3L, STAT3, BAZ1B, FGFR1OP2, GOLGA5, ZW10, SSR1, GAA, PFDN1, EIF3M, RPL3, HLA-B, CD3E, ACTN4, TAPBP, HP1BP3, STX5, ATG4C, UCP2, ADH5, UQCRC1, FGD3, IL10RB, HNRNPL, MTX1, FNBP1, LAS1L, CLN5, CHD4, PRPF8, TLN1, ITGB2, THRAP3, TUBA4A, EIF3G, ATP6V0D1, MKRN1, RPL19, SF3B1, CSNK1G2, TRIM21, SLC19A2, DDIT3, TRA2B, ST3GAL6, UQCRH, CD48, CSDE1, SMARCC2, CSNK2A1, TNFRSF25, CDC42SE1, HUWE1, TCP11L2, SIT1, EIF5AL1, SYPL1, KCNAB3, TP53INP1, CREB3, PLCL2, UBN1, LENG8, KDELR1, WDR83OS, KAT7, GTPBP10, TIMP1, MRPS11, GNL2, BCL2L1, SLC38A2, NDUFB7, XRCC6, SFMBT1, CYTH2, CNOT6L, PSMB2, DDX20, SP1, HERC2, BIN2, FLCN, HSPA9, SEC62, CORO1A, SLC35B2, STAT2, MIA3, MINK1, TPM4, COG1, IL2RG, ZYX, ARCN1, NRROS, ZMYND11, NMT1, TPD52L2, HLA-F, RPN2, H2AZ2, WBP1, DNAAF10, GRIPAP1, STARD7, RHOA, RPLP0, ZNF207, TMSB10, GTF2A2, PXK, PTGER4, CD74, PSMB4, EEF2, REEP4, EIF4G2, TAP1, RPS24, LY6E, DDX5, SPP1, INPP5D, STAT5B, CDS2, TBC1D10B, GNAS, TRPM7, RCOR3, ZC3H12A, SAT1, SFSWAP, HOOK3, CMTM6, KDM5A, OTUD4, CDKN1B, SUPT6H, SYNJ1, CD79A, EIF3J, NAA40, SH3KBP1, FNDC3A, ADNP2, TCP1, SF3B2, BZW1, EHMT2, EIF3D, IRF4, YKT6, CDC50A, TRAF7, PKN1, CCT6A, GANAB, APP, AGO2, KPNB1, TMBIM4, EIF5, SMARCA5, SON, ICOS, CD247, MAF, MYCBP2, SENP3, STK26, BRD7, VCP, CNIH4, EXOC3, HLA-DQB2, ZFX, ITK, POLR1A, HLA-G, PSAP, UBB, PSMA7, DYNLL2, IDO1, AP4M1, RNF34, SNRNP200, ARPC1B, APBB1IP, CHD2, DPP8, CXCR4, EIF3L, RNASEH1, DDX17, SLC19A1, DOCK10, CNOT9, DCAF8, PCK2, FXYD5, SEC24C, SLC25A37, SEPHS1, GNE, ATP5F1A, SNRPD2, SQSTM1, HNRNPU, ATP2B4, HNRNPF, FLOT1, TXNIP, CALR, SASH3, SMARCA4, NUP153, EEF1G, NDUFS2, ITPR1, NFIL3, VMA12, PSMB8, GABARAP, USP4, BCL2A1, TYK2, RBMX, ANKRD17, FLNA, NFATC3, RIN2, TMED9, NOP53, CNP, FBH1, ORMDL2, JUNB, TCF20, SDF2, DDX24, PRF1, SETDB1, RPN1, SPTAN1, CHORDC1, TARS1, MED29, PLAC8, ZC3H11A, PRKCSH, MYO1F, CREBL2, IL4R, PITPNB, MS4A1, CDC42, TSPYL4, SMG6, MAPK14, PPP2R1A, RB1CC1, UBE2M, SFPQ, RTTN, DUSP1, TUBA1B, TMEM185B, ATP6V0B, MTA2, SGPL1, VAMP3, CCNL2, VAT1, PDIA3, HYOU1, ZNFX1, TUFM, CAMK2G, LCK, SGSM3, CFLAR, GLS, SARAF, CHD8, TRIM56, SENP6, CTSS, UHMK1, HLA-C, DUSP4, SCYL2, RBBP4, PSMB9, DENND2D, BLTP2, CLTC, CFL1, PSMB3, IK, CD53, NUDT3, IFIT3, BICD2, IVD, NDUFA9, IMP3, SLC3A2, TCF12, ZNF593, PPP1R37, TAF9, WDFY1, LAMTOR1, GNB2, PPDPF, CD44, RAD21, PRPF19, FBXO38, UBASH3A, ATP5MC3, CLIC1, ACTR1A, MYO1C, CCT7, SELL, ADNP, CLK3, MKNK2, SLC7A7, MIER2, DHX8, GRK2, LRRC14, RANBP2, ALDOA, COPG1, BCAP31, SIRT2, PPP2CA, PITPNM2, HDDC2, SSB, PSMD6, TCF25, ASH2L, TRRAP, BCL10, GPBP1, RPS2, FAM107B, XPOT, REEP5, BRD2, RAB10, NFE2L2, URB1, VCPKMT, MON1B, PTK2, LRP10, RPA1, POLR2B, CCT8, RBMXL3, IRF1, STAT1, LAP3, RAB5C, NSA2, HERPUD1, LCP1, EDEM3, TEX2, CPSF6, LIMS1, CLASP2, QDPR, ARL4C, PHF1, ITM2B, PDHA1, JMJD1C, CTSB, SEH1L, LSM10, CREBBP, NADK, MINPP1, PRDM1, CCNY, ZMYND8, SAMSN1, CHD6, DDX6, MAVS, ACTN1, SSR4, TMEM9B, EIF3I, CCL22, EEF1D, COPB1, ZBTB24, PAN2, CYBA, CD3G, ABTB1, RPL11, EIF3H, MBD1, SLC25A3, CFAP36, NEK8, CCT3, RPL14, GATAD2B, SRSF11, UBE2N, BCLAF1, NFKBIA, PSMB10, CHMP5, WIPF1, H1-3, RLIM, KDM6A, RPS18, PINK1, SCAF11, SNF8, ITGA4, UBAP2L, RHOF, NR3C1, YWHAB, ARPC2, CDC25B, MYH9, HBS1L, CD164, NKIRAS2, FGD2, CST5, ATP6V1E1, CD8A, HSPA4, TM9SF2, IPO13, RAP2A, MED20, SERPINC1, RABL3, G3BP2, CCND2, TMED10, ANKRD52, RAB8A, B2M, ZNF410, EIF3E, EHD1, ZNF638, CRLF3, DAZAP2, AHSA1, DDX55, CNDP2, CDKN2AIP, IAH1, ATP5IF1, RUVBL1, RPS8, SCAMP3, TAF10, AZI2, WASF2, SLA, TCEA1, NEU1, DLST, PI4K2B, SEC14L1, ZNF830, MYBL2, SMG7, PJA2, ZFP36L2, JTB, RTN3, MVP, RINT1, HDAC1, RPL29, RNF114, DDX23, ZFY, ARPC5L, P4HA2, MCM3AP, RAC2, MAP2K5, SLC6A9, LBR, RABEP1, IFRD1, CNOT6, GMFG, CTCF, UBA2, P4HB, SUPT5H, JAML, ATP13A1, KMT2E, CNN2, UNC93B1, SCPEP1, AFF4, STIM1, SLC1A5, ELOVL1, NUMA1, BAZ2A, SF3B3, GPN1, CYC1, MYO9B, PATL1, EIF5A, RPS10, ERGIC3, F2R, PPP1R18, GPR183, CFL2, ID2, MGA, GNPDA1, RAB7A, BTG1, KPNA1, TRIP12, RPS7, CAPN1, RPL18, LRRC8D, GMIP, DHX9, ZNF609, PSMC1, MAP3K1, SPOCK2, PFKP, PSEN1, CKAP5, BACE2, CTDSP1, HLA-E, TTF2, THOC5, CDC42SE2, FYB1, PDE12, EIF3A, NUB1, WDR1, SQLE, CLNS1A, PSMC3, USP14, SUPT16H, UBR4, PPP3R1
